Paper: PMC11961460
Source: Rummagene, which extracts columns of genes from supplementary tables. Genes are given as human symbols even where the study used another organism, and not in the table's order.

Column: 40620_2024_Article_2181.nxml-Table_2-Gene
Genes (5): COL4A4 IFT140 LRP5 PKD1 PKHD1
